Paper: PMC4262241
Source: Rummagene, which extracts columns of genes from supplementary tables. Genes are given as human symbols even where the study used another organism, and not in the table's order.

Column: 12859_2014_6590_MOESM4_ESM.docx-1-Gene_symbol
Caption: The overall positive rate of the sequence-based methods was very high. For example, around **4**  Additional file 4: [Drivers_in_glioblastoma.Supplementary.July29.docx] contains supplementary methods (reverse engineering of network wir1), tables (the descriptions of benchmarked networks and the re-analysis of results from Ciriello et al. [ [29]]) as well as the supplementary figures. (DOCX 744 KB)
Genes (19): BRCA1, BRCA2, CCNE1, CDK4, CDKN2A, CDKN2B, EGFR, GLI1, MDM2, MDM4, MYC, NF1, PDGFRA, PIK3R1, PTEN, RB1, RBBP8, RNF144B, TP53

Column: 12859_2014_6590_MOESM1_ESM.xlsx-example_1-vs-CPW-Single_mutated_gene
Caption: reported in the MAF files for the GBM and OV sample collections, for which **1**  Additional file 1: [Drivers.xlsx] contains the results of probabilistic analysis of both point and copy number mutations in the GBM and OV genomes. The first two sheets contain systematic evaluation of all the mutations, whereas the latter two sheets present single-genome examples. (XLSX 2 MB)
Genes (107): ARK2C, BANF1, C1QTNF1, HNF1A, HNF1B, KCNF1, LTN1, MYO5A, MYO5B, MYO5C, NF1, PTEN, RNF10, RNF103, RNF11, RNF111, RNF112, RNF113A, RNF113B, RNF114, RNF115, RNF121, RNF122, RNF123, RNF125, RNF126, RNF128, RNF13, RNF130, RNF133, RNF138, RNF139, RNF14, RNF141, RNF144A, RNF144B, RNF145, RNF146, RNF148, RNF149, RNF150, RNF152, RNF157, RNF166, RNF167, RNF17, RNF170, RNF175, RNF181, RNF185, RNF186, RNF187, RNF19A, RNF19B, SERPINF1, SIK2, TP53, TP53BP1, TP53BP2, TP53I11, TP53I13, TP53I3, TP53INP1, TP53INP2, TP53RK, TP53TG3, ZBTB35, ZKSCAN7, ZKSCAN8, ZNF10, ZNF107, ZNF117, ZNF12, ZNF121, ZNF124, ZNF132, ZNF133, ZNF134, ZNF135, ZNF136, ZNF14, ZNF140, ZNF142, ZNF143, ZNF146, ZNF148, ZNF154, ZNF155, ZNF157, ZNF16, ZNF160, ZNF165, ZNF169, ZNF174, ZNF175, ZNF177, ZNF18, ZNF180, ZNF181, ZNF184, ZNF185, ZNF189, ZNF19, ZNF195, ZNF197, ZSCAN26, ZSCAN9

Column: 12859_2014_6590_MOESM1_ESM.xlsx-example_1point-vs-MGS-FGS_gene_set_or_single_gene
Genes (34): AOC3, BCL11A, BRCA2, CSF3R, CSMD3, DSP, DST, IDH1, INHBE, ITGB2, LDHA, MAPK10, MAPK7, MAPK9, MLH1, MN1, MRTFA, NRAP, NTRK1, PCDH20, PDZD2, PRKD2, PRKDC, PTEN, SLC2A2, STK36, SYNE1, TAS1R1, TBK1, TGFBR2, TMBIM4, TNK2, USF1, VAV1
